Paper: PMC11089738
Gene lists read by software from the paper's tables and supplementary files (Rummagene). Names were converted to human gene symbols, whatever the organism studied; row order is not kept.

Column: 12967_2024_5245_MOESM6_ESM.xlsx-EC_vs_NC-symbol
Genes (266): ABTB3 AMFR ANKFY1 ARIH1 ARIH2 ARMC5 ASB3 ATRX ATXN3 BACH1 BMI1 BRAP BRCC3 BTBD10 BTBD2 CBL CBLB CBLC CBLL1 CNOT4 COPS5 COPS6 CPSF1 CYLD DDB1 DTX2 DTX3L EIF3F EIF3H FBXL18 FBXL20 FBXL6 FBXL8 FBXO17 FBXO2 FBXO21 FBXO22 FBXO28 FBXO3 FBXO38 FBXO4 FBXO42 FBXO6 FBXO7 FBXW11 FBXW2 FBXW8 GAN GTF2H2 HECTD1 HECTD3 HERC1 HERC2 HERC4 HERC5 HIC1 HLTF HUWE1 IBTK ITCH IVNS1ABP KBTBD11 KBTBD2 KBTBD4 KBTBD6 KCTD10 KCTD12 KCTD14 KCTD15 KCTD21 KCTD9 KEAP1 KLHL13 KLHL22 KLHL4 KLHL5 LGALS3BP LONRF2 LRSAM1 MGRN1 MIB1 MID1 MID2 MKRN1 MKRN2 MNAT1 MYCBP2 NEDD4 NEDD4L NFXL1 NOSIP NSMCE1 OSTM1 OTUB1 OTUD4 OTUD7B PATZ1 PCGF1 PCGF2 PCGF5 PDZRN3 PEX12 PJA2 PML PPIL2 PRPF19 PRPF8 PSMD14 PSMD7 RABGEF1 RBBP6 RBCK1 RBX1 RCBTB2 RCHY1 RHOBTB3 RING1 RNF11 RNF113A RNF121 RNF123 RNF126 RNF13 RNF139 RNF149 RNF167 RNF170 RNF2 RNF20 RNF213 RNF214 RNF25 RNF31 RNF40 RNF7 RSPRY1 SF3B3 SHKBP1 SMURF2 STUB1 SYVN1 TRAF2 TRAF4 TRAF6 TRIM11 TRIM2 TRIM21 TRIM22 TRIM24 TRIM25 TRIM26 TRIM27 TRIM28 TRIM3 TRIM32 TRIM33 TRIM38 TRIM4 TRIM41 TRIM47 TRIM5 TRIM56 TRIM6 TRIM65 TRIM68 TRIP12 TTC3 UBA1 UBA5 UBA6 UBA7 UBAC1 UBAC2 UBAP1 UBAP2 UBAP2L UBASH3B UBE2A UBE2C UBE2E1 UBE2E2 UBE2G1 UBE2G2 UBE2H UBE2J2 UBE2K UBE2L3 UBE2L6 UBE2N UBE2O UBE2Q1 UBE2R2 UBE2S UBE2V1 UBE2V2 UBE2Z UBE3A UBE3C UBE4A UBE4B UBFD1 UBL3 UBL4A UBL5 UBL7 UBLCP1 UBR1 UBR2 UBR3 UBR4 UBR5 UBR7 UBTD2 UCHL1 UCHL3 UCHL5 UEVLD UFC1 UFD1 UHRF1 UHRF2 UNK URM1 USP10 USP11 USP12 USP14 USP15 USP16 USP19 USP22 USP24 USP25 USP28 USP3 USP34 USP39 USP4 USP40 USP46 USP47 USP48 USP5 USP53 USP7 USP8 USP9X VCPIP1 VPS11 VPS18 VPS41 VPS8 WDSUB1 WWP2 XIAP YOD1 ZBTB20 ZBTB38 ZBTB40 ZBTB45 ZBTB7A ZFAND6 ZFP91 ZFPL1 ZNF598 ZNRF2

Column: 12967_2024_5245_MOESM6_ESM.xlsx-EC_vs_EU-symbol
Genes (264): ABTB3 AMFR ANKFY1 ARIH1 ARIH2 ARMC5 ASB3 ATRX ATXN3 BACH1 BMI1 BRAP BRCC3 BTBD10 BTBD2 CBL CBLB CBLC CBLL1 CNOT4 COPS5 COPS6 CPSF1 CYLD DDB1 DTX2 DTX3L EIF3F EIF3H FBXL18 FBXL20 FBXL6 FBXL8 FBXO17 FBXO2 FBXO21 FBXO22 FBXO28 FBXO3 FBXO38 FBXO4 FBXO42 FBXO6 FBXO7 FBXW11 FBXW2 FBXW8 GAN HECTD1 HECTD3 HERC1 HERC2 HERC4 HERC5 HIC1 HLTF HUWE1 IBTK ITCH IVNS1ABP KBTBD11 KBTBD2 KBTBD4 KBTBD6 KCTD10 KCTD12 KCTD14 KCTD15 KCTD21 KCTD9 KEAP1 KLHL13 KLHL22 KLHL4 KLHL5 LGALS3BP LONRF2 LRSAM1 MGRN1 MIB1 MID1 MID2 MKRN1 MKRN2 MNAT1 MYCBP2 NEDD4 NEDD4L NFXL1 NOSIP NSMCE1 OSTM1 OTUB1 OTUD4 OTUD7B PATZ1 PCGF1 PCGF2 PCGF5 PDZRN3 PEX12 PJA2 PML PPIL2 PRPF19 PRPF8 PSMD14 PSMD7 RABGEF1 RBBP6 RBCK1 RBX1 RCBTB2 RCHY1 RHOBTB3 RING1 RNF11 RNF113A RNF121 RNF123 RNF126 RNF13 RNF139 RNF149 RNF167 RNF170 RNF2 RNF20 RNF213 RNF214 RNF25 RNF31 RNF40 RNF7 RSPRY1 SF3B3 SHKBP1 SMURF2 STUB1 SYVN1 TRAF2 TRAF4 TRAF6 TRIM11 TRIM2 TRIM21 TRIM22 TRIM24 TRIM25 TRIM26 TRIM27 TRIM28 TRIM3 TRIM32 TRIM33 TRIM38 TRIM4 TRIM41 TRIM47 TRIM5 TRIM56 TRIM6 TRIM65 TRIM68 TRIP12 TTC3 UBA1 UBA5 UBA6 UBA7 UBAC1 UBAC2 UBAP1 UBAP2 UBAP2L UBASH3B UBE2A UBE2C UBE2E1 UBE2E2 UBE2G1 UBE2G2 UBE2H UBE2J2 UBE2K UBE2L3 UBE2L6 UBE2N UBE2O UBE2Q1 UBE2R2 UBE2S UBE2V1 UBE2V2 UBE2Z UBE3A UBE3C UBE4A UBE4B UBFD1 UBL3 UBL4A UBL5 UBL7 UBLCP1 UBR1 UBR2 UBR3 UBR4 UBR5 UBR7 UBTD2 UCHL1 UCHL3 UCHL5 UEVLD UFC1 UFD1 UHRF1 UHRF2 UNK URM1 USP10 USP11 USP12 USP14 USP15 USP16 USP19 USP22 USP24 USP25 USP28 USP3 USP34 USP39 USP4 USP40 USP46 USP47 USP48 USP5 USP53 USP7 USP8 USP9X VCPIP1 VPS11 VPS18 VPS41 VPS8 WDSUB1 XIAP YOD1 ZBTB20 ZBTB38 ZBTB40 ZBTB45 ZBTB7A ZFAND6 ZFP91 ZFPL1 ZNF598 ZNRF2

Column: 12967_2024_5245_MOESM9_ESM.xlsx-Fibrosis-related_regulators-Gene_ID; 12967_2024_5245_MOESM9_ESM.xlsx-Fibrosis-related_regulators-Symbol
Genes (517): ACTA2 ACTB ACTG1 ACTN1 ACTN4 ACVR1 AGRN AKT1 AKT2 AKT3 AOX1 ARAF ARHGAP35 ARHGAP5 ARRB1 ARRB2 ATF2 ATM BAD BCAR1 BCL10 BCL2L1 BMPR1A BMPR1B BRAF BTK CACNA1G CACNA2D1 CACNA2D2 CACNB3 CACYBP CAMK2D CAMK2G CAPN2 CASP3 CASP9 CAV1 CAV2 CBY1 CCL21 CCN2 CCN4 CD14 CD36 CD44 CD47 CDC37 CDC42 CDH1 CDK2 CDK4 CDK6 CDKN1B CFLAR CHAD CHD8 CHUK COL10A1 COL11A1 COL12A1 COL14A1 COL15A1 COL16A1 COL18A1 COL1A1 COL1A2 COL21A1 COL22A1 COL3A1 COL4A1 COL4A2 COL5A1 COL5A2 COL5A3 COL6A1 COL6A2 COL6A3 COL6A5 COL6A6 COL7A1 COL8A1 COL8A2 COLGALT1 COMP CREB1 CREB3L1 CREBBP CRK CRKL CSF1R CSNK1A1 CSNK1D CSNK2A1 CSNK2A2 CSNK2B CTBP1 CTBP2 CTF1 CTHRC1 CTNNA1 CTNNA2 CTNNB1 CTNNBIP1 CUL1 CXCL12 CYLD DAAM1 DAAM2 DAG1 DCHS1 DCN DIAPH1 DLG1 DLG3 DLG5 DOCK1 DUSP3 DVL2 DVL3 E2F4 ECSIT EFNA5 EGFR EIF4B EIF4E EIF4E2 EIF4EBP1 ELK1 EP300 EPHA2 ERBB2 ERC1 F2R FAP FAS FAT4 FBN1 FBXW11 FGF2 FGFR1 FHL1 FLNA FLNB FLNC FLT1 FMOD FN1 FOS FRAS1 FREM2 FRMD6 FRZB FST FYN FZD1 FZD2 FZD7 G6PC3 GDF7 GNA12 GNB1 GNB2 GNB4 GNB5 GNG12 GNG2 GNG4 GNG5 GNG7 GNG8 GP1BA GP9 GPC4 GRB2 GSK3B GYS1 HSP90AA1 HSP90AB1 HSP90B1 HSPA1A HSPA1L HSPA2 HSPA6 HSPA8 HSPB1 HSPG2 ICAM1 IFNAR1 IFNGR1 IGF1 IGF1R IGF2 IKBKB IKBKG IL1R1 IL1RAP IL6ST ILK INHBA INHBC INSR IRAK1 IRAK4 IRF9 IRS1 ITGA1 ITGA11 ITGA2 ITGA2B ITGA3 ITGA4 ITGA5 ITGA6 ITGA7 ITGA8 ITGA9 ITGAV ITGB1 ITGB2 ITGB3 ITGB4 ITGB5 ITGB8 JAK1 JAK2 JUN JUND KRAS LAMA1 LAMA2 LAMA3 LAMA4 LAMA5 LAMB1 LAMB2 LAMB3 LAMC1 LAMC2 LAMC3 LAMTOR3 LBP LCK LEFTY2 LIMD1 LLGL1 LLGL2 LOX LPAR1 LRP6 LTBP1 LY96 LYN MAGI1 MALT1 MAP2K1 MAP2K2 MAP2K3 MAP2K4 MAP2K6 MAP3K2 MAP3K20 MAP3K4 MAP3K5 MAP3K6 MAP3K7 MAP4K1 MAP4K2 MAP4K3 MAP4K4 MAPK1 MAPK12 MAPK13 MAPK14 MAPK3 MAPK7 MAPK8 MAPK9 MAPKAPK2 MAPKAPK3 MAX MECOM MET MKNK1 MLST8 MMP2 MMP7 MMP8 MOB1B MRAS MTOR MYD88 MYH11 MYL12B MYL9 MYLK NEO1 NF1 NF2 NFATC1 NFATC2 NFATC4 NFKB1 NFKB2 NGFR NOS3 NR4A1 NRAS OSMR PAK1 PAK2 PAK4 PALS1 PARD3 PARD6G PARP1 PARVA PARVB PARVG PCK2 PDGFC PDGFRA PDGFRB PDPK1 PIAS1 PIAS3 PIAS4 PIK3AP1 PIK3CA PIK3CD PIK3R1 PIP5K1A PIP5K1C PKN1 PKN2 PLA2G4A PLA2G4F PLAU PLCB1 PLCB2 PLCB3 PLCB4 PLCG1 PLCG2 PORCN PPM1A PPM1B PPP1CA PPP1CB PPP1CC PPP1R12A PPP1R12B PPP1R12C PPP2CA PPP2CB PPP2R1A PPP2R1B PPP2R2A PPP2R2C PPP2R3A PPP2R5A PPP2R5B PPP2R5C PPP2R5D PPP2R5E PPP3CA PPP3CB PPP3CC PPP3R1 PPP5C PRKAA1 PRKACA PRKACB PRKCA PRKCB PRKCI PRKCQ PRKCZ PSEN1 PTEN PTGS2 PTK2 PTPN11 PTPN2 PTPN6 PTPN7 PXN RAC1 RAC2 RAF1 RAP1A RAP1B RAPGEF1 RAPGEF2 RASA1 RASA2 RASGRF2 RASSF2 RBL2 RBX1 RELA RHEB RHOA RIGI RIPK1 ROCK1 ROCK2 ROR1 ROR2 RPS6 RPS6KA1 RPS6KA3 RPS6KA4 RPS6KA5 RPS6KB1 RPTOR RRAS RRAS2 RUVBL1 RXRA SAV1 SCRIB SDC1 SENP2 SERPINE1 SERPINF1 SFRP1 SFRP4 SGK3 SHC1 SKP1 SMAD1 SMAD2 SMAD3 SMAD4 SMAD5 SMURF2 SOS1 SOX17 SPARC SPP1 SRC STAM STAM2 STAT1 STAT2 STAT3 STAT4 STAT5A STAT5B STAT6 STK11 STK3 STK4 STMN1 SYK TAB1 TAB2 TAOK1 TAOK2 TAOK3 TBL1X TBL1XR1 TCF7 TEAD1 TFDP1 TGFB1 TGFB2 TGFB3 TGFBR1 TGFBR2 THBS1 THBS2 THBS3 THBS4 THSD4 TLE1 TLE3 TLE4 TLN1 TLN2 TLR2 TNC TNXB TP53BP2 TRADD TRAF2 TRAF6 TRIM25 TSC1 TSC2 TYK2 UBE2I VANGL1 VANGL2 VASP VAV1 VAV2 VCAM1 VCL VTN VWF WNT2 WNT2B WNT4 WNT5A XIAP YAP1 YWHAB YWHAE YWHAG YWHAH YWHAQ YWHAZ ZAP70 ZFYVE16 ZFYVE9 ZYX

Column: 12967_2024_5245_MOESM10_ESM.xlsx-EC_vs_NC-Gene_Name
Genes (36): ACTA2 ACTN1 CAV1 COL11A1 COL12A1 COL14A1 COL18A1 COL1A1 COL1A2 COL6A2 COL6A3 CTNNA1 CTNNA2 DCN EGFR FBN1 FLNA IL1R1 ILK ITGA6 ITGB1 JAK1 LAMB1 MYH11 MYL9 MYLK PDGFRA PDGFRB RAP1B STAT1 THBS1 TLN1 TNXB TRIM25 VCAM1 VCL

Column: 12967_2024_5245_MOESM10_ESM.xlsx-EC_vs_EU-Gene_Name
Genes (37): ACTA2 ACTB ACTN1 ACTN4 CAV1 COL12A1 COL14A1 COL1A1 COL1A2 COL6A2 COL6A3 CTNNA1 CTNNA2 CTNNB1 DCN EGFR FBN1 FLNA GNA12 IL1R1 ILK ITGA6 ITGB1 JAK1 LAMB1 MYH11 MYL9 PDGFRA PDGFRB RAP1B STAT1 STAT2 THBS1 TNXB TRIM25 VCAM1 VCL
